Paper: PMC11742059
Source: Rummagene, which extracts columns of genes from supplementary tables. Genes are given as human symbols even where the study used another organism, and not in the table's order.

Column: 41598_2024_84559_MOESM3_ESM.docx-0-Gene_name
Genes (10): IMPG2 TUBG1 RBP3 ISCU MRI1 ADGRV1 GAPDH ATP5F1D CHCHD10 MRPL21
